Paper: PMC8518315
Source: Rummagene, which extracts columns of genes from supplementary tables. Genes are given as human symbols even where the study used another organism, and not in the table's order.

Column: 12864_2021_8044_MOESM1_ESM.docx-5-Genes
Caption: Additional file 1. Fig. S1. Distribution of sampling location. T1 represented the yaks from Maqu County in the Gannan Tibetan Autonomous Prefecture of Gansu Province at an altitude of 3400 m, T2 represented the yaks from Bange County, Linzhou County and Dangxiong County in the Tibetan Autonomous Region at an altitude of 4200 m, T3 represented the yaks from Anduo County in the Tibetan Autonomous Region at an altitude of 5000 m, and CON represented the Zaosheng cattle from Ningxian County in Gansu Province at an altitude of 1500 m. Fig. S2. (A) Expression levels of circRNAs. The lines of the whiskers in the box represent the medians. (B) Density distribution of circRNAs. (C) Percentage of expression levels of circRNAs in each group. Table S1. Characteristics of samples. Table S2. Summary of quality and statistics of the mRNA data. Table S3. Summary of quality and statistics of the miRNA data. Table S4. Distribution of known and novel miRNAs in each sample. Table S5. Classification of mRNAs, miRNAs and circRNAs. Table S6. Primers designed for qRT-PCR validation of candidate circRNAs and mRNAs
Genes (7): MCRS1 RBM15 FNBP1L KLHL20 CALM1 ANKRD17 FOXP4
